Gene lists read by software from the paper's tables and supplementary files (Rummagene). Names were converted to human gene symbols, whatever the organism studied; row order is not kept.

Genes (15): CHEK1, DYRK4, EPHA4, EPHB3, EPHB4, FGFR2, HIPK1, IGF1R, JAK3, MAPK3, MARK1, MARK4, NEK11, STK11, TNK2
Column: DataSheet_2.pdf-2-Supplementary_Table_2_KiR-predicted_Kinases_Regulating_DENV_Infection

Genes (9): PAK1, PAK4, PAK5, PIM3, RET, ROCK1, SIK2, SRPK1, TTK
Column: DataSheet_2.pdf-3-NEK3

Paper: PMC10995305
